Source: Rummagene, which extracts columns of genes from supplementary tables. Genes are given as human symbols even where the study used another organism, and not in the table's order.

Genes (11): CAV1, DGAT2, FUNDC1, HSPA9, INF2, MFN2, OPA1, PEMT, PINK1, PPID, VDAC1
Column: ijbsv19p4427.nxml--Proteins
Caption: Table **1**  Structure and function-related proteins in MAMFatty acid CoA ligase 4ACATPEMT2MFN2ORP5/8PTPIP51DGAT2PSS1/2CAV1Inositol1,4,5-trisphosphate receptorVDAC1GRP75CYPDSERCA2bDynamin-related protein 1INF2OPA1PINK1FUNDC1Protein kinase BmTORC

Paper: PMC10535705
